Paper: PMC10798476 (part 1 of 2)
Source: Rummagene, which extracts columns of genes from supplementary tables. Genes are given as human symbols even where the study used another organism, and not in the table's order.

Column: pone.0296925.s003.xlsx-Planilha1-Table_S2
Genes (259): AADAC, ABI3BP, ACBD4, ADD2, ADGRE1, ADGRG7, ADIRF, ADORA2B, ADRA2C, AGAP5, AIF1L, AK9, ALOX5, AMPD1, APCDD1L, APOBEC3A, APOBEC3F, APOL6, ARC, ARFGEF3, ARHGEF26, ATF3, BAG3, BARX2, BEGAIN, BLNK, BMP2, BTN2A2, BTN3A2, C11orf65, C12orf75, C5orf63, CARD10, CARNS1, CCDC34, CCER2, CCL20, CCN1, CCN3, CD163L1, CD209, CD300A, CDK20, CEACAM21, CEACAM3, CEACAM5, CH25H, CHAF1B, CHRDL2, CMKLR2, CMPK2, CMTM8, CRACR2A, CSPG4, CSTA, CXCR2, CYS1, DCT, DIO2, DKK1, DKK4, DNAJA4, DNAJB1, DUSP1, DUSP2, DUSP22, EBF3, EDN1, EDN2, EFNA4, EGR1, EGR3, ENTPD2, ERMN, ETFBKMT, FAM156B, FAM227B, FBL, FGF12, FGFBP1, FKBP4, FLRT3, FOS, FOSB, FZD8, GDPD2, GFUS, GJA1, GLDC, GLDN, GOLGA6L10, GPR15, H1-1, H1-5, H2AC12, H2AC17, H2AC21, H2AC25, H2BC3, H3C1, H3C12, H3C7, H3C8, H4C2, H4C3, H4C6, HINT2, HOXB4, HPGD, HSD11B2, HSP90AA1, HSPA1A, HSPA6, HSPH1, IFI44L, IFI6, IFIT1, IFIT3, IFITM10, IGF2BP3, IGFBP3, IGFBP6, IL2RA, INHBE, ITGAL, ITPA, JCHAIN, JUN, JUNB, KCNH2, KCNK12, KHDRBS3, KIF21B, KLF6, LAMA3, LAT2, LEAP2, LGALS3, LGALS9B, LILRA1, LNP1, LOC102724560, LPAR3, LRRN2, MAK, MANEAL, MAP3K19, MCTS2, MDFI, MISP3, MIX23, MMP13, MMP25, MMP28, MNS1, MPV17L, MT1E, MT1M, MYRF, NAV3, NCMAP, NKX3-1, NLGN1, NLRC4, NOP16, NPIPA8, NR4A1, NR4A2, NRXN1, NUDT13, NUP210, OASL, ODAPH, OR2A1, OTOP2, PAIP2B, PAX1, PHLDA2, PIF1, PLA1A, PMEL, PNMA8B, POLE4, PRAM1, PTCH1, PTCHD4, PTN, PXDNL, RAB3B, RAB3C, RAB43, RASD2, RASGRP4, RGPD1, RGS1, RIMBP2, RIMBP3, RIMS2, RNF128, RPS6KL1, RRAD, RTKN, S100A6, S100A9, SAA2, SACK1D, SAMD12, SDC4, SDS, SEMA3C, SEMA4D, SERPINB11, SERPINE1, SHOX2, SIGLEC14, SLAIN1, SLC13A5, SLC25A19, SLC25A25, SNAP25, SORCS2, SOSTDC1, SPDYE1, SPDYE10, SPDYE2B, SPHK1, SPON2, ST6GAL2, STARD5, STMN2, SULT1E1, TAPBPL, TECTA, TEDC1, TESC, TIMM8B, TM4SF19, TMEM141, TMEM170B, TMEM38A, TNFRSF12A, TPPP3, TRIM52, TUBB3, TUSC1, TYRP1, UGT1A6, UPP1, USP18, WAS, WDR18, WNT10B, ZNF20, ZNF334, ZNF540, ZNF57, ZNF70, ZNF837, ZNF852

Column: pone.0296925.s003.xlsx-Planilha1-Unnamed_1
Genes (263): AADAC, ABI3BP, ACBD4, ADD2, ADGRE1, ADGRG7, ADIRF, ADORA2B, ADRA2C, AGAP5, AIF1L, AK9, ALOX5, AMPD1, APCDD1L, APOBEC3A, APOBEC3F, APOL6, ARC, ARFGEF3, ARHGEF26, ATF3, BAG3, BARX2, BEGAIN, BLNK, BMP2, BTN2A2, BTN3A2, C11orf65, C12orf75, C5orf63, CARD10, CARNS1, CCDC34, CCER2, CCL20, CCN1, CD163L1, CD209, CD300A, CDK20, CEACAM21, CEACAM3, CEACAM5, CH25H, CHAF1B, CHRDL2, CMKLR2, CMPK2, CMTM8, CRACR2A, CSPG4, CSTA, CXCR2, CYS1, DCT, DIO2, DKK1, DKK4, DNAJA4, DNAJB1, DUSP1, DUSP2, DUSP22, EBF3, EDN1, EDN2, EFNA4, EGR1, EGR3, ENTPD2, ERMN, ETFBKMT, FAM156B, FAM227B, FBL, FGF12, FGFBP1, FKBP4, FLRT3, FOS, FOSB, FZD8, GDPD2, GFUS, GJA1, GLDC, GLDN, GOLGA6L10, GPR15, GPR75-ASB3, H1-1, H1-5, H2AC12, H2AC17, H2AC21, H2AC25, H2BC3, H3C1, H3C12, H3C3, H3C7, H3C8, H4C2, H4C3, H4C6, HINT2, HOXB4, HPGD, HSD11B2, HSP90AA1, HSPA1A, HSPA6, HSPH1, IFI44L, IFI6, IFIT1, IFIT3, IFITM10, IGF2BP3, IGFBP3, IGFBP6, IL2RA, INHBE, ITGAL, ITPA, JCHAIN, JUN, JUNB, KCNH2, KCNK12, KHDRBS3, KIF21B, KLF6, LAMA3, LAT2, LEAP2, LGALS3, LGALS9B, LILRA1, LNP1, LPAR3, LRRN2, MAK, MANEAL, MAP3K19, MCTS2, MDFI, MICAL2, MISP3, MIX23, MMP13, MMP25, MMP28, MNS1, MPV17L, MT1E, MT1M, MYRF, NAV3, NBL1, NCMAP, NKX3-1, NLGN1, NLRC4, NOP16, NPIPA8, NR4A1, NR4A2, NRXN1, NUDT13, NUP210, OASL, ODAPH, OR2A1, OTOP2, PAIP2B, PAX1, PHLDA2, PIF1, PLA1A, PMEL, PNMA8B, POLE4, PRAM1, PTCH1, PTCHD4, PTN, PXDNL, RAB3B, RAB3C, RAB43, RASD2, RASGRP4, RGPD1, RGS1, RIMBP2, RIMBP3, RIMS2, RNF128, RPS6KL1, RPSA2, RRAD, RTKN, S100A6, S100A9, SAA2, SACK1D, SAMD12, SDC4, SDS, SEMA3C, SEMA4D, SERPINB11, SERPINE1, SHOX2, SIGLEC14, SLAIN1, SLC13A5, SLC25A19, SLC25A25, SNAP25, SORCS2, SOSTDC1, SPDYE1, SPDYE10, SPDYE2B, SPHK1, SPON2, ST6GAL2, STARD5, STMN2, SULT1E1, TAPBPL, TAS2R14, TECTA, TEDC1, TESC, TIMM8B, TM4SF19, TMEM141, TMEM170B, TMEM38A, TNFRSF12A, TPPP3, TRIM52, TUBB3, TUSC1, TYRP1, UGT1A6, UPP1, USP18, WAS, WDR18, WNT10B, ZNF20, ZNF334, ZNF540, ZNF57, ZNF70, ZNF837, ZNF852

Column: pone.0296925.s004.xlsx-Planilha1-Table_S3
Genes (1251): A2M, A2ML1, ABCA13, ABCA6, ABCG4, ABHD14A, ABHD3, ABLIM1, ABLIM2, ACACA, ACAT2, ACE2, ACKR5, ACP3, ACSL4, ACVR1B, ADAM12, ADAM23, ADAM28, ADAMDEC1, ADAMTS12, ADAMTS6, ADGRD1, ADGRE5, ADGRF4, ADGRF5, ADGRG1, ADGRL4, ADPRS, ADSS1, AFAP1L2, AFG2B, AGA, AGPAT2, AHDC1, AHRR, AK4, AK6, AKAP12, ALDH3A1, ALDH3A2, ALDH4A1, ALG14, ALG5, ALK, ALOX12, ALPL, ALS2CL, AMIGO2, AMTN, ANG, ANGPTL1, ANGPTL4, ANK3, ANKFN1, ANKRD22, ANKRD28, ANKRD31, ANKRD33B, ANKRD36, ANTXR2, ANXA8, ANXA9, AP1M2, AP1S2, APBB1IP, APH1B, APLNR, APOD, ARAP2, ARF4, ARFGAP3, ARHGAP23, ARHGAP29, ARHGAP32, ARHGAP33, ARHGAP39, ARHGAP40, ARHGEF10L, ARHGEF28, ARHGEF37, ARHGEF4, ARHGEF5, ARK2C, ARL14EP, ARSA, ARSB, ARSG, ASAP3, ASPN, ATAD3A, ATG9B, ATP12A, ATP13A4, ATP2C2, ATP8A1, ATP8B2, ATXN7L2, AUNIP, AUTS2, AVPR1A, B3GAT2, B3GNT8, B4GALT3, BAG2, BAHCC1, BAIAP2, BCAT1, BCL2, BCL2A1, BCL6B, BCL9L, BDH1, BDNF, BEST1, BHLHE41, BICD2, BICDL1, BKGD, BMP7, BMP8A, BOC, BOP1, BRSK1, BST1, BST2, C11orf24, C12orf56, C15orf62, C17orf113, C19orf38, C1QTNF12, C1QTNF6, C1orf116, C1orf159, C1orf21, C2orf81, C3, C5AR1, CA12, CACNA2D3, CACNB4, CADM4, CALCRL, CALHM6, CALU, CAMK2A, CAMKK1, CAMSAP1, CAMSAP3, CAPG, CAPN1, CAPN14, CARD14, CASD1, CASP3, CBLC, CC2D1A, CCDC102B, CCDC112, CCDC120, CCDC124, CCDC126, CCDC137, CCDC14, CCDC24, CCDC32, CCDC85C, CCL22, CCL3, CCN2, CCN4, CCND1, CCR1, CCR2, CCR7, CD101, CD164L2, CD200, CD200R1, CD300LF, CD302, CD48, CD82, CD83, CDC42EP1, CDC50B, CDCA3, CDCA4, CDH1, CDH6, CDHR3, CDHR5, CDK17, CDK5R1, CDKN1B, CDR2, CDS1, CDT1, CDV3, CEACAM19, CELSR1, CENPB, CENPM, CENPP, CENPW, CEP120, CEP57L1, CEP85L, CERS3, CERS4, CGAS, CGB7, CGN, CGNL1, CGREF1, CHAC1, CHADL, CHAF1A, CHI3L1, CHIC1, CHL1, CHMP4C, CHN1, CHST1, CHST15, CIART, CIDEB, CIT, CKMT1B, CLDN17, CLDN4, CLEC4E, CLIC2, CLIC3, CLIC5, CLMP, CLTCL1, CLUH, CNKSR3, CNOT12, CNTNAP3C, COL24A1, COL6A6, COL9A3, COPRS, CORO2A, COX18, COX4I2, CPA4, CPA6, CPXM2, CR1, CR2, CRABP2, CRCT1, CREB5, CRELD2, CREM, CRYGS, CTDSPL, CTHRC1, CTSH, CTSS, CTTNBP2, CUBN, CX3CL1, CXADR, CXCL12, CXCL13, CXCL5, CXCL6, CXCL8, CXCR4, CYP19A1, CYP2J2, CYP3A5, CYP4F12, CYTH4, DACH1, DACT3, DDHD1, DDIT3, DDR1, DEFB4B, DEGS2, DEMA1, DENND2C, DEPTOR, DERL2, DGAT2, DGKE, DGKI, DHCR24, DHCR7, DISC1, DLC1, DLG2, DLG3, DLG5, DLK2, DLX2, DMTN, DNAJB11, DNAJC1, DNAJC10, DNAJC25, DNALI1, DNASE1L3, DOC2B, DOK4, DORIP1, DPEP1, DPY19L3, DRAM1, DRC4, DSEL, DSG4, DTWD1, DTX2, DUOX2, DUS3L, DUSP14, DUSP7, DYNC2I2, E2F2, E2F8, EBAG9, ECM2, EDA, EDAR, EDNRB, EFCAB13, EFHC1, EFNA5, EFNB3, EGFL6, EGFR, EGLN3, EHF, EIF3CL, ELL2, ELOVL2, EMCN, EMILIN3, EML6, EMP2, ENC1, ENDOD1, ENPEP, ENPP2, EPB41L1, EPCAM, EPHA1, EPHA2, EPHX2, EPS8L1, EPS8L2, ERGIC2, ESPL1, ESPN, ESRP1, ESYT3, ETNK1, EVPLL, EXOC6, EXTL2, EYA4, F2RL1, F2RL2, F5, F8A3, FAAH, FADS6, FAHD1, FAM110A, FAM149A, FAM171B, FAM241B, FAM25G, FAM3B, FAM43A, FAM50B, FANK1, FAP, FAT2, FAT3, FBF1, FBXO2, FBXO45, FBXW9, FCER1G, FCGR1A, FCHSD1, FER1L6, FGF7, FGFR1OP2, FGFR3, FHIP1A, FILIP1, FILIP1L, FKBP2, FKBP7, FKBPL, FLG, FLT1, FLT3, FLVCR2, FMO2, FOXE1, FOXO1, FOXQ1, FRAS1, FRMPD1, FRZB, FSCN2, FTL, FUCA2, FUT1, FUT2, FUT3, FZD3, GABRQ, GALNT12, GALNT6, GAPT, GAREM1, GAS2L1, GASK1B, GATA3, GBP6, GCAT, GCC2, GCNT4, GCOM1, GDA, GDF10, GDF15, GDPD3, GFPT1, GFRA1, GIPC1, GJC1, GKAP1, GLI2, GLIPR1, GLS, GMDS, GMFG, GNA11, GNE, GOLGA6L9, GOLPH3L, GOLT1B, GPC6, GPR162, GPR180, GPR22, GPR34, GPR4, GPR52, GPR65, GPRIN3, GPX3, GPX7, GRAPL, GREB1, GRHL1, GRHL3, GRIP1, GRIP2, GRTP1, GSN, GSPT2, GSTO2, GTF2A1, GTF2H2, GTF2H2C, GTF2IRD1, GUCY1B1, GUCY2C, GZMB, H1-0, H2AJ, HACL2, HAL, HDAC11, HELB, HERC5, HES1, HES2, HHEX, HIPK2, HK1, HK2, HLA-DRB5, HLF, HM13, HOMER2, HOOK2, HORMAD1, HOXD4, HRH2, HRNR, HSD11B1, HSPA2, HSPB1, HSPE1-MOB4, HTRA3, HYI, IFITM2, IGF1, IGFLR1, IGLON5, IGSF3, IGSF9, IKBIP, IKBKE, IL12RB2, IL17RC, IL17RD, IL18RAP, IL1A, IL1RN, IL20RA, IL20RB, IL22RA1, IL24, IL36A, IL4R, IL6R, IL9R, INPP5J, IPPK, IQANK1, IQCB1, IRAK3, IRF6, IRX2, IRX3, ISL2, ITGA1, ITGA4, ITGAM, ITGAX, ITM2A, ITPKC, JAG1, JMJD7-PLA2G4B, KAZALD1, KAZN, KCNA5, KCNE3, KCNE4, KCNG1, KCNJ11, KCNJ18, KCNT2, KCNV2, KCTD1, KDELR2, KDELR3, KIAA1671, KIF18B, KIF19, KIF1C, KIFC1, KIFC3, KLF12, KLF2, KLF5, KLHDC1, KLHDC8B, KLHL15, KLHL21, KLHL25, KLHL5, KLK12, KLK14, KLK7, KLRG2, KMO, KPNA5, KPRP, KREMEN1, KRT13, KRT23, KRT3, KRT76, KRT78, KRT80, KSR2, LAMA1, LAMC3, LBP, LCA5, LCE2A, LCE2B, LCE2C, LCE2D, LCE3C, LCN2, LCORL, LDAF1, LDB2, LDOC1, LGALS3BP, LGR4, LILRA5, LILRB3, LIPK, LLGL2, LMBRD1, LMNB2, LMO7, LNX1, LOC102724200, LPIN3, LPXN, LRFN4, LRIG3, LRP2BP, LRP4, LRRC1, LRRC15, LRRC20, LRRC25, LRRC3, LRRC55, LRRC70, LRRC8C, LRTM1, LSAMP, LTBR, LTF, LTK, LUM, LUZP2, LY75-CD302, LYN, LYNX1, LYPD5, LYVE1, MAB21L3, MACROH2A2, MAF, MAL, MAL2, MALL, MAN1A2, MANF, MAP10, MAP2, MAP3K9, MAP4K1, MAP7, MAP9, MAPK13, MAPK15, MAPK7, MARCHF3, MAST4, MCHR1, MCM4, MCTP1, ME1, MECR, MEIS1, MEIS2, METRNL, METTL18, MEX3D, MGLL, MGP, MGST1, MGST2, MIA3, MICALL1, MICB, MID1IP1, MILR1, MINK1, MIS12, MKRN3, MKX, MLIP, MLKL, MMP7, MMP9, MNMIP1, MPP7, MRPL12, MRPS31, MRTO4, MS4A4A, MS4A7, MSC, MSR1, MTARC2, MTDH, MTHFD2L, MTIF3, MTSS1, MTSS2, MUC4, MUC5B, MVD, MVK, MX2, MYCL, MYCT1, MYDGF, MYH15, MYO5B, MYZAP, MZT1, NAB2, NANS, NBEA, NBEAL2, NCCRP1, NCKAP1L, NCKAP5, NCS1, NDNF, NDRG2, NDRG4, NEBL, NEK11, NEK2, NELL1, NEU1, NEURL1, NEXN, NFAM1, NFIC, NGLY1, NHERF1, NHSL1, NHSL2, NHSL3, NICOL1, NID1, NINJ2, NIPAL1, NKPD1, NLK, NMNAT3, NNAT, NOC4L, NOMO3, NOS2, NOTCH3, NOXA1, NPAT, NPTX2, NR1D1, NR2F1, NRARP, NRROS, NUAK2, NUDT1, NUDT4, NUDT8, NYNRIN, OAS1, OCA2, OGN, OLFML2B, OMD, OPLAH, ORC1, OSBPL1A, OSBPL6, OSGIN2, OSM, OSTC, OXCT2, P2RX5, P2RY11, P2RY2, P4HA1, P4HA3, PALS2, PAMR1, PAN2, PANK1, PARD3, PARD6G, PATJ, PAX8, PAX9, PCGF5, PCLO, PCNX2, PCP4L1, PCSK6, PCSK9, PDE10A, PDE1A, PDE4A, PDE4B, PDE4D, PDE5A, PDE6A, PDE7B, PDGFRL, PDIA4, PDIA6, PDIK1L, PDZD4, PDZK1IP1, PEAR1, PER1, PER3, PERM1, PFKP, PGAP3, PGLYRP3, PGM2, PHETA1, PHLDA3, PHLDB3, PHLPP1, PHTF1, PHYHD1, PI15, PIGK, PIK3R2, PILRA, PINLYP, PIP4P2, PITX2, PKD1L1, PKMYT1, PLA2G2F, PLA2G4B, PLA2G4C, PLAAT1, PLCD1, PLCD3, PLCH2, PLCL2, PLD2, PLEC, PLEKHA4, PLEKHA6, PLEKHA7, PLEKHG4, PLEKHG5, PLEKHG6, PLEKHN1, PLIN2, PLIN3, PLOD2, PLXNB1, PMS1, PMVK, POLN, POSTN, POU2F3, PPARD, PPARG, PPDPF, PPFIA3, PPIF, PPL, PPM1J, PPP1R13L, PPP1R14B, PPP1R14C, PPP1R16B, PPP1R3C, PPP2R2B, PPP2R3A, PRCP, PREX2, PRICKLE4, PRKACB, PRKAR1B, PRODH, PROM2, PRR16, PRSS16, PRXL2A, PSIP1, PSORS1C1, PTGFR, PTGR1, PTGS2, PTPN13, PTPN2, PTPN3, PTPRB, PWWP2B, PXDN, PYCARD, QSOX2, RAB27A, RAB27B, RAB40C, RAB6B, RAB7B, RAB8B, RAET1E, RAET1G, RAET1L, RAMP2, RANBP17, RANGAP1, RASA2, RASGRF2, RASSF7, RBM20, RDH12, RDH13, REEP4, REEP6, RFTN2, RFXAP, RGCC, RGS11, RGS12, RGS18, RGS2, RGS5, RHBDF1, RHBDL2, RHOQ, RIMBP3B, RIMS3, RIPK4, RNASE4, RNF122, RNF223, RNF224, RNF227, RNF39, RNF43, RNH1, ROBO2, RPL39L, RPN2, RPP25, RPS27L, RPS6KA4, RRAGD, RRBP1, RRP1, RRP7A, RTKN2, RTL8B, RTL8C, RTN4R, RXRA, RYBP, S100A1, S100A3, S100A7A, S100B, S100PBP, S1PR3, S1PR4, SACK1E, SAMD10, SAPCD2, SASH3, SCD, SCFD1, SCNN1A, SCNN1B, SCRIB, SDC2, SDCBP2, SDF2L1, SDR16C5, SEC22B, SEC63, SELE, SELENOK, SELENOM, SELENOT, SELP, SELPLG, SEMA3A, SEPTIN4, SEPTIN6, SERF1A, SERP1, SERPINA1, SERPINB1, SERPINB3, SERPINB8, SERTAD1, SERTAD4, SGCB, SGCD, SGCE, SGIP1, SGPP2, SH2D4A, SH3BP1, SH3GL1, SH3GL3, SH3RF2, SHB, SHISA6, SHMT1, SHROOM3, SIDT1, SIL1, SIM2, SIT1, SLA, SLAMF1, SLC10A1, SLC10A6, SLC10A7, SLC15A1, SLC16A10, SLC17A5, SLC22A23, SLC24A3, SLC25A10, SLC25A32, SLC25A34, SLC27A4, SLC28A3, SLC2A3, SLC2A4RG, SLC2A6, SLC30A7, SLC35B1, SLC35G2, SLC39A2, SLC44A5, SLC46A1, SLC4A11, SLC4A3, SLC66A3, SLC6A14, SLC6A15, SLC6A4, SLC9A3, SLCO5A1, SLFN13, SLX9, SMCHD1, SMIM5, SMN2, SMO, SMPD3, SNAI1, SNAI3, SNX10, SNX21, SNX22, SOAT1, SORD, SORT1, SOWAHB, SOX17, SOX21, SP3, SP4, SPATA12, SPINT1, SPINT2, SPNS2, SPP1, SPRR1B, SPRR2A, SPRR2B, SPRR2D, SPRR5, SPTLC3, SPTSSB, SQLE, SRBD1, SRC, SRD5A1, SREBF1, SREBF2, SRP19, SRP54, SSH3, SSR1, SSR2, ST14, ST6GALNAC1, ST6GALNAC3, STARD10, STAT1, STEAP2, STK39, STK4, STON2, STT3A, STX19, SUB1, SULF1, SUSD4, SUSD5, SVEP1, SYNPO2, SYT11, SYT7, SYT8, SYTL5, TAS2R30, TAX1BP3, TBC1D1, TBC1D2, TBC1D30, TBC1D8, TCAF2, TCEA3, TCIM, TDRD6, TEAD3, TEF, TEK, TEX101, TFAP2A, TFAP2C, TFCP2L1, TFEC, TFPI, TGM1, TGM2, TGM3, THBD, THSD7B, TIAM1, TIFAB, TIMM13, TJP2, TK1, TLCD3A, TLR2, TLR4, TLR8, TM4SF18, TM7SF2, TMEM108, TMEM163, TMEM184A, TMEM201, TMEM230, TMEM243, TMEM250, TMEM258, TMEM37, TMEM45B, TMEM47, TMEM63C, TMPRSS2, TMPRSS4, TNFAIP6, TNFRSF13B, TNFRSF19, TNFRSF25, TNFSF8, TOLLIP, TOM1, TOM1L2, TOX2, TPD52L1, TRAF7, TRIB1, TRIM16, TRIM36, TRIP6, TRMT61A, TRPA1, TRPM4, TRPV6, TSC22D3, TSKU, TSNARE1, TSPAN10, TSPAN11, TSPAN2, TSPOAP1, TSSK1B, TTC38, TTC9, TTLL12, TUBB2B, TUBB6, TUFT1, TYMP, UBAC2, UCP3, UFM1, UGGT2, UHRF1, ULK3, UNC5B, UPK3B, USP2, VAV3, VCAN, VIPR1, VSIG10L, VWA2, WASHC1, WDFY2, WDR62, WIPF1, WIPF3, WNT4, WSCD2, WWC1, XKR4, XKR8, XRN1, XYLB, YBX3, YJU2, ZACN, ZBED8, ZBTB7B, ZBTB7C, ZC3H12A, ZC3H12D, ZDHHC12, ZEB1, ZFP82, ZFP92, ZNF124, ZNF14, ZNF154, ZNF219, ZNF222, ZNF273, ZNF322, ZNF365, ZNF385A, ZNF425, ZNF439, ZNF550, ZNF555, ZNF660, ZNF710, ZNF77, ZNF780B, ZNF844, ZNRF3, ZRSR2, ZYG11A

Column: pone.0296925.s004.xlsx-Planilha1-Unnamed_1
Genes (1252): A2M, A2ML1, ABCA13, ABCA6, ABCG4, ABHD14A, ABHD3, ABLIM1, ABLIM2, ACACA, ACAT2, ACE2, ACKR5, ACP3, ACSL4, ACVR1B, ADAM12, ADAM23, ADAM28, ADAMDEC1, ADAMTS12, ADAMTS6, ADGRD1, ADGRE5, ADGRF4, ADGRF5, ADGRG1, ADGRL4, ADPRS, ADSS1, AFAP1L2, AFG2B, AGA, AGPAT2, AHDC1, AHRR, AK4, AK6, AKAP12, ALDH3A1, ALDH3A2, ALDH4A1, ALG14, ALG5, ALK, ALOX12, ALPL, ALS2CL, AMIGO2, AMTN, ANG, ANGPTL1, ANGPTL4, ANK3, ANKFN1, ANKRD22, ANKRD28, ANKRD31, ANKRD33B, ANKRD36, ANTXR2, ANXA8, ANXA9, AP1M2, AP1S2, APBB1IP, APH1B, APLNR, APOD, ARAP2, ARF4, ARFGAP3, ARHGAP23, ARHGAP29, ARHGAP32, ARHGAP33, ARHGAP39, ARHGAP40, ARHGEF10L, ARHGEF28, ARHGEF37, ARHGEF4, ARHGEF5, ARK2C, ARL14EP, ARSA, ARSB, ARSG, ASAP3, ASB3, ASPN, ATAD3A, ATG9B, ATP12A, ATP13A4, ATP2C2, ATP8A1, ATP8B2, ATXN7L2, AUNIP, AUTS2, AVPR1A, B3GAT2, B3GNT8, B4GALT3, BAG2, BAHCC1, BAIAP2, BCAT1, BCL2, BCL2A1, BCL6B, BCL9L, BDH1, BDNF, BEST1, BHLHE41, BICD2, BICDL1, BKGD, BMP7, BMP8A, BOC, BOP1, BRSK1, BST1, BST2, BUB1B-PAK6, C11orf24, C12orf56, C15orf62, C17orf113, C19orf38, C1QTNF12, C1QTNF6, C1orf116, C1orf159, C1orf21, C2orf81, C3, C5AR1, CA12, CACNA2D3, CACNB4, CADM4, CALCRL, CALHM6, CALU, CAMK2A, CAMKK1, CAMSAP1, CAMSAP3, CAPG, CAPN1, CAPN14, CARD14, CASD1, CASP3, CBLC, CC2D1A, CCDC102B, CCDC112, CCDC120, CCDC124, CCDC126, CCDC137, CCDC14, CCDC24, CCDC32, CCDC39, CCDC85C, CCL22, CCL3, CCN2, CCN4, CCND1, CCR1, CCR2, CCR7, CD101, CD164L2, CD200, CD200R1, CD300LF, CD302, CD48, CD82, CD83, CDC42EP1, CDC50B, CDCA3, CDCA4, CDH1, CDH6, CDHR3, CDHR5, CDK17, CDK5R1, CDKN1B, CDR2, CDS1, CDT1, CDV3, CEACAM19, CELSR1, CENPB, CENPM, CENPP, CENPW, CEP120, CEP57L1, CEP85L, CERS3, CERS4, CGAS, CGB7, CGN, CGNL1, CGREF1, CHAC1, CHADL, CHAF1A, CHI3L1, CHIC1, CHL1, CHMP4C, CHN1, CHST1, CHST15, CIART, CIDEB, CIT, CKMT1B, CLDN17, CLDN4, CLEC4E, CLIC2, CLIC3, CLIC5, CLMP, CLTCL1, CLUH, CNKSR3, CNOT12, COL24A1, COL6A6, COL9A3, COPRS, CORO2A, COX18, COX4I2, CPA4, CPA6, CPXM2, CR1, CR2, CRABP2, CRCT1, CREB5, CRELD2, CREM, CRYGS, CTDSPL, CTHRC1, CTSH, CTSS, CTTNBP2, CUBN, CX3CL1, CXADR, CXCL12, CXCL13, CXCL5, CXCL6, CXCL8, CXCR4, CYP19A1, CYP2J2, CYP3A5, CYP4F12, CYTH4, DACH1, DACT3, DCAF5, DDHD1, DDIT3, DDR1, DEFB4B, DEGS2, DEMA1, DENND2C, DEPTOR, DERL2, DGAT2, DGKE, DGKI, DHCR24, DHCR7, DISC1, DLC1, DLG2, DLG3, DLG5, DLK2, DLX2, DMTN, DNAJB11, DNAJC1, DNAJC10, DNAJC25, DNALI1, DNASE1L3, DOC2B, DOK4, DORIP1, DPEP1, DPY19L3, DRAM1, DRC4, DSEL, DSG4, DTWD1, DTX2, DUOX2, DUS3L, DUSP14, DUSP7, DYNC2I2, E2F2, E2F8, EBAG9, ECM2, EDA, EDAR, EDNRB, EFCAB13, EFHC1, EFNA5, EFNB3, EGFL6, EGFR, EGLN3, EHF, EIF3CL, ELL2, ELOVL2, EMCN, EMILIN3, EML6, EMP2, ENC1, ENDOD1, ENPEP, ENPP2, EPB41L1, EPCAM, EPHA1, EPHA2, EPHX2, EPS8L1, EPS8L2, ERGIC2, ESPL1, ESPN, ESRP1, ESYT3, ETNK1, EVPLL, EXOC6, EXTL2, EYA4, F2RL1, F2RL2, F5, F8A3, FAAH, FADS6, FAHD1, FAM110A, FAM149A, FAM171B, FAM241B, FAM25G, FAM3B, FAM43A, FAM50B, FANK1, FAP, FAT2, FAT3, FBF1, FBXO2, FBXO45, FBXW9, FCER1G, FCGR1A, FCGR2C, FCHSD1, FER1L6, FGF7, FGFR1OP2, FGFR3, FHIP1A, FILIP1, FILIP1L, FKBP2, FKBP7, FKBPL, FLG, FLT1, FLT3, FLVCR2, FMO2, FOXE1, FOXO1, FOXQ1, FRAS1, FRMPD1, FRZB, FSCN2, FTL, FUCA2, FUT1, FUT2, FUT3, FZD3, GABRQ, GALNT12, GALNT6, GAPT, GAREM1, GAS2L1, GASK1B, GATA3, GBP6, GCAT, GCC2, GCNT4, GCOM1, GDA, GDF10, GDF15, GDPD3, GFPT1, GFRA1, GIPC1, GJC1, GKAP1, GLI2, GLIPR1, GLS, GMDS, GMFG, GNA11, GNE, GOLGA6L9, GOLPH3L, GOLT1B, GPC6, GPR162, GPR180, GPR22, GPR34, GPR4, GPR52, GPR65, GPRIN3, GPX3, GPX7, GRAPL, GREB1, GRHL1, GRHL3, GRIP1, GRIP2, GRTP1, GSN, GSPT2, GSTO2, GTF2A1, GTF2H2, GTF2H2C, GTF2IRD1, GUCY1B1, GUCY2C, GZMB, H1-0, H2AJ, HACL2, HAL, HDAC11, HELB, HERC5, HES1, HES2, HHEX, HIPK2, HK1, HK2, HLA-DRB5, HLF, HM13, HOMER2, HOOK2, HORMAD1, HOXD4, HRH2, HRNR, HSD11B1, HSPA2, HSPB1, HSPE1-MOB4, HTRA3, HYI, IFITM2, IGF1, IGFLR1, IGLON5, IGSF3, IGSF9, IKBIP, IKBKE, IL12RB2, IL17RC, IL17RD, IL18RAP, IL1A, IL1RN, IL20RA, IL20RB, IL22RA1, IL24, IL36A, IL4R, IL6R, IL9R, INPP5J, IPPK, IQANK1, IQCB1, IRAK3, IRF6, IRX2, IRX3, ISL2, ITGA1, ITGA4, ITGAM, ITGAX, ITM2A, ITPKC, JAG1, JMJD7-PLA2G4B, KAZALD1, KAZN, KCNA5, KCNE3, KCNE4, KCNG1, KCNJ11, KCNJ18, KCNT2, KCNV2, KCTD1, KDELR2, KDELR3, KIAA1671, KIF18B, KIF19, KIF1C, KIFC1, KIFC3, KLF12, KLF2, KLF5, KLHDC1, KLHDC8B, KLHL15, KLHL21, KLHL25, KLHL5, KLK12, KLK14, KLK7, KLRG2, KMO, KPNA5, KPRP, KREMEN1, KRT13, KRT23, KRT3, KRT76, KRT78, KRT80, KSR2, LAMA1, LAMC3, LBP, LCA5, LCE2A, LCE2B, LCE2C, LCE2D, LCE3C, LCN2, LCORL, LDAF1, LDB2, LDOC1, LGALS3BP, LGR4, LILRA5, LILRB3, LIPK, LLGL2, LMBRD1, LMNB2, LMO7, LNX1, LOC102724971, LPIN3, LPXN, LRFN4, LRIG3, LRP2BP, LRP4, LRRC1, LRRC15, LRRC20, LRRC25, LRRC3, LRRC55, LRRC70, LRRC8C, LRTM1, LSAMP, LTBR, LTF, LTK, LUM, LUZP2, LY75-CD302, LYN, LYNX1, LYPD5, LYVE1, MAB21L3, MACROH2A2, MAF, MAL, MAL2, MALL, MAN1A2, MANF, MAP10, MAP2, MAP3K9, MAP4K1, MAP7, MAP9, MAPK13, MAPK15, MAPK7, MAST4, MCHR1, MCM4, MCTP1, ME1, MECR, MEIS1, MEIS2, METRNL, METTL18, MEX3D, MGLL, MGP, MGST1, MGST2, MIA3, MICALL1, MICB, MID1IP1, MILR1, MINK1, MIS12, MKRN3, MKX, MLIP, MLKL, MMP7, MMP9, MNMIP1, MPP7, MRPL12, MRPS31, MRTO4, MS4A4A, MS4A7, MSC, MSR1, MT-ND3, MT-ND4L, MTDH, MTHFD2L, MTIF3, MTSS1, MTSS2, MUC4, MUC5B, MVD, MVK, MX2, MYCL, MYCT1, MYDGF, MYH15, MYO5B, MYZAP, MZT1, NAB2, NANS, NBEA, NBEAL2, NCCRP1, NCKAP1L, NCKAP5, NCS1, NDNF, NDRG2, NDRG4, NEBL, NEK11, NEK2, NELL1, NEU1, NEURL1, NEXN, NFAM1, NFIC, NGLY1, NHERF1, NHSL1, NHSL2, NHSL3, NICOL1, NID1, NINJ2, NIPAL1, NKPD1, NLK, NMNAT3, NNAT, NOC4L, NOMO3, NOS2, NOTCH3, NOXA1, NPAT, NPTX2, NR1D1, NR2F1, NRARP, NRROS, NUAK2, NUDT1, NUDT4, NUDT8, NYNRIN, OAS1, OCA2, OGN, OLFML2B, OMD, OPLAH, ORC1, OSBPL1A, OSBPL6, OSGIN2, OSM, OSTC, OXCT2, P2RX5, P2RY11, P2RY2, P4HA1, P4HA3, PAMR1, PAN2, PANK1, PARD3, PARD6G, PATJ, PAX8, PAX9, PCGF5, PCLO, PCNX2, PCP4L1, PCSK6, PCSK9, PDE10A, PDE1A, PDE4A, PDE4B, PDE4D, PDE5A, PDE6A, PDE7B, PDGFRL, PDIA4, PDIA6, PDIK1L, PDZD4, PDZK1IP1, PEAR1, PER1, PER3, PERM1, PFKP, PGAP3, PGLYRP3, PGM2, PHETA1, PHLDA3, PHLDB3, PHLPP1, PHTF1, PHYHD1, PI15, PIGK, PIK3R2, PILRA, PINLYP, PIP4P2, PITX2, PKD1L1, PKMYT1, PLA2G2F, PLA2G4B, PLA2G4C, PLAAT1, PLCD1, PLCD3, PLCH2, PLCL2, PLD2, PLEC, PLEKHA4, PLEKHA6, PLEKHA7, PLEKHG4, PLEKHG5, PLEKHG6, PLEKHN1, PLIN2, PLIN3, PLOD2, PLXNB1, PMS1, PMVK, POLN, POSTN, POU2F3, PPARD, PPARG, PPDPF, PPFIA3, PPIF, PPL, PPM1J, PPP1R13L, PPP1R14B, PPP1R14C, PPP1R16B, PPP1R3C, PPP2R2B, PPP2R3A, PRCP, PREX2, PRICKLE4, PRKACB, PRKAR1B, PRODH, PROM2, PRR16, PRSS16, PRXL2A, PSIP1, PSORS1C1, PTGFR, PTGR1, PTGS2, PTPN13, PTPN2, PTPN3, PTPRB, PWWP2B, PXDN, PYCARD, QSOX2, RAB27A, RAB27B, RAB40C, RAB6B, RAB7B, RAB8B, RAET1E, RAET1G, RAET1L, RAMP2, RANBP17, RANGAP1, RASA2, RASGRF2, RASSF7, RBM20, RDH12, RDH13, REEP4, REEP6, RFTN2, RFXAP, RGCC, RGS11, RGS12, RGS18, RGS2, RGS5, RHBDF1, RHBDL2, RHOQ, RIMBP3B, RIMS3, RIPK4, RNASE4, RNF122, RNF223, RNF224, RNF39, RNF43, RNH1, ROBO2, RPL39L, RPN2, RPP25, RPS27L, RPS6KA4, RRAGD, RRBP1, RRP1, RRP7A, RTKN2, RTL8B, RTL8C, RTN4R, RXRA, RYBP, S100A1, S100A3, S100A7A, S100B, S100PBP, S1PR3, S1PR4, SACK1E, SAMD10, SAPCD2, SASH3, SCD, SCFD1, SCNN1A, SCNN1B, SCO2, SCRIB, SDC2, SDCBP2, SDF2L1, SDR16C5, SEC22B, SEC63, SELE, SELENOK, SELENOM, SELENOT, SELP, SELPLG, SEMA3A, SERF1A, SERP1, SERPINA1, SERPINB1, SERPINB3, SERPINB8, SERTAD1, SERTAD4, SGCB, SGCD, SGCE, SGIP1, SGPP2, SH2D4A, SH3BP1, SH3GL1, SH3GL3, SH3RF2, SHB, SHISA6, SHMT1, SHROOM3, SIDT1, SIL1, SIM2, SIT1, SLA, SLAMF1, SLC10A1, SLC10A6, SLC10A7, SLC15A1, SLC16A10, SLC17A5, SLC22A23, SLC24A3, SLC25A10, SLC25A32, SLC25A34, SLC27A4, SLC28A3, SLC2A3, SLC2A4RG, SLC2A6, SLC30A7, SLC35B1, SLC35G2, SLC39A2, SLC44A5, SLC46A1, SLC4A11, SLC4A3, SLC66A3, SLC6A14, SLC6A15, SLC6A4, SLC9A3, SLCO5A1, SLFN13, SLX9, SMCHD1, SMIM5, SMN2, SMO, SMPD3, SNAI1, SNAI3, SNX10, SNX21, SNX22, SOAT1, SORD, SORT1, SOWAHB, SOX17, SOX21, SP3, SP4, SPATA12, SPINT1, SPINT2, SPNS2, SPP1, SPRR1B, SPRR2A, SPRR2B, SPRR2D, SPRR5, SPTLC3, SPTSSB, SQLE, SRBD1, SRC, SRD5A1, SREBF1, SREBF2, SRP19, SRP54, SSH3, SSR1, SSR2, ST14, ST6GALNAC1, ST6GALNAC3, STARD10, STAT1, STEAP2, STK39, STK4, STON2, STT3A, STX19, SUB1, SULF1, SUSD4, SUSD5, SVEP1, SYNPO2, SYT11, SYT7, SYT8, SYTL5, TAS2R30, TAX1BP3, TBC1D1, TBC1D2, TBC1D30, TBC1D8, TCAF2, TCEA3, TCIM, TDRD6, TEAD3, TEF, TEK, TEX101, TFAP2A, TFAP2C, TFCP2L1, TFEC, TFPI, TGM1, TGM2, TGM3, THBD, THSD7B, TIAM1, TIFAB, TIMM13, TJP2, TK1, TLCD3A, TLR2, TLR4, TLR8, TM4SF18, TM7SF2, TMEM108, TMEM163, TMEM184A, TMEM201, TMEM230, TMEM243, TMEM250, TMEM258, TMEM37, TMEM45B, TMEM47, TMEM63C, TMPRSS2, TMPRSS4, TNFAIP6, TNFRSF13B, TNFRSF19, TNFRSF25, TNFSF8, TOLLIP, TOM1, TOM1L2, TOX2, TPD52L1, TRAF7, TRIB1, TRIM16, TRIM36, TRIP6, TRMT61A, TRPA1, TRPM4, TRPV6, TSC22D3, TSKU, TSNARE1, TSPAN10, TSPAN11, TSPAN2, TSPOAP1, TSSK1B, TTC38, TTC9, TTLL12, TUBB2B, TUBB6, TUFT1, TYMP, UBAC2, UCP3, UFM1, UGGT2, UHRF1, ULK3, UNC5B, UPK3B, USP2, VAV3, VCAN, VIPR1, VSIG10L, VWA2, WASHC1, WDFY2, WDR62, WIPF1, WIPF3, WNT4, WSCD2, WWC1, XKR4, XKR8, XRN1, XYLB, YBX3, YJU2, ZACN, ZBED8, ZBTB7B, ZBTB7C, ZC3H12A, ZC3H12D, ZDHHC12, ZEB1, ZFP82, ZFP92, ZNF124, ZNF14, ZNF154, ZNF219, ZNF222, ZNF273, ZNF322, ZNF365, ZNF385A, ZNF425, ZNF439, ZNF550, ZNF555, ZNF660, ZNF710, ZNF77, ZNF780B, ZNF844, ZNRF3, ZRSR2, ZYG11A
